Source: Rummagene, which extracts columns of genes from supplementary tables. Genes are given as human symbols even where the study used another organism, and not in the table's order.

Genes (8): MT-ND3 MT-ND2 MT-ND1 MT-ATP6 MT-ND4L MT-ND4 MT-ND5 MT-CYB
Column: spectrum.03067-24.nxml-TABLE_6-Sequence

Paper: PMC12323358
